Source: Rummagene, which extracts columns of genes from supplementary tables. Genes are given as human symbols even where the study used another organism, and not in the table's order.

Genes (50): DNAH8, CHMP4A, CD36, GPNMB, LRRN4CL, ADH1C, COL15A1, ADH1B, PAPOLA, DHCR24, PRXL2A, PDPN, PLIN2, OSBP2, SCARB1, FABP3, ACP5, SLC9A9, ANGPTL4, CA12, MAOA, OAS3, C4A, ROR1, GPR179, ARHGAP10, ACAD10, DPYD, APOE, CD82, MME, AOX1, P2RX7, ACKR4, COQ8A, PRELP, LOXHD1, PPL, CTSK, PLIN4, HEPH, DCN, SOD3, APOD, CRYL1, IGFBP5, PTX3, MFAP4, SNCA, FRRS1
Column: ao4c05852.nxml-Table_1-increase_cell_lysate_fraction

Genes (47): PLEC, CTSZ, LMO7, DSP, LTBP2, CKS2, SYNPO2, FLNC, ALDH1A1, ALCAM, F3, SEMA7A, TES, FGF2, PDLIM7, HSPB7, PSG5, EZR, CNN1, PODXL, CSRP2, DYNC1I1, SLC8A1, CNN2, PLOD2, NCEH1, COL12A1, CDC42EP3, RRM1, MXRA5, S100A8, TPM1, RAB3B, IRAG1, ARID1A, NTM, RFT1, TJP2, SERPINB2, R3HDM1, FN1, FLNB, PDLIM1, MYO10, IGFBP3, TAGLN2, PRPS1
Column: ao4c05852.nxml-Table_2-decrease_cell_lysate_fraction

Genes (2435): RPL27, WNT5B, PLAC9, ADH1C, DNM2, LZTFL1, VASP, DNAJC13, HSD17B4, NNMT, ATG3, VAMP3, CCT2, SPON2, ABR, SNRPA1, LRRFIP1, COPG2, GALNS, TATDN1, NUMA1, TGFBR3, H2AC20, PSMD10, P3H3, CLIP2, RGMB, GFPT1, CPNE1, NUDT16, RPL5, PACS1, SNAP29, OS9, UBFD1, PRRC1, SNX3, MANBA, ITGAV, TGFB1, CACNA2D1, NAA25, FSCN1, BRCC3, SDF2L1, SLC44A2, HNRNPR, KIFBP, NUDT1, IRGQ, TUBB3, MAPRE1, IGSF8, CPXM1, ANGPTL4, LMNB1, AKR1A1, PALM2AKAP2, SF3A2, OSBP, CRISPLD2, F11, CCBE1, LAMA1, NACA, NHLRC2, GCLM, SNX17, DNAJC3, SIAE, HSP90AB1, ADAM17, SDCBP, FBLN5, DDR2, PRELP, RPN1, TRIR, SKIC8, NARS1, SPRYD4, LCAT, PDGFRB, ATP2B4, PTMA, BPNT2, SCAMP1, FKBP3, CNTNAP1, PCYOX1, TSPAN3, VPS26B, MAP4, WASHC5, PRKCSH, CD99L2, NUDCD1, OGN, ROR1, EVA1B, LHPP, SFRP2, PDIA5, SSRP1, B4GALT1, MEAK7, TPST1, TP53BP1, PTX3, C1orf198, PCSK9, HNRNPL, MATR3, HSD17B10, MATN2, RSU1, PARVA, TSC22D4, PLEKHO2, DNPEP, GOLGA4, FAT1, FAS, HNRNPH3, DPP3, HSPD1, RANBP1, EIF1, TGFBI, GANAB, ROBO1, COL7A1, MACF1, MAP7D1, CTNNA1, CHI3L1, MRI1, GM2A, CAV1, PEDS1-UBE2V1, COPS4, IARS1, CST3, RAB7A, ENG, TTC38, ALCAM, INHBA, C12orf57, DDX17, FKBP2, SH3PXD2B, APEH, TCN2, CHST7, PKM, ARL8A, TRIM25, ADH1B, FLG2, UNC45A, NEK9, CLU, AP3B1, RPL35, TWF1, NMB, SLC25A24, RPS19, ADAMTSL1, HEXB, GFUS, SSR4, ACAP2, CCDC22, PSG5, BCL2L1, RAN, CRTAP, APCDD1, MSN, PALM, ENPP2, XYLT2, MYO18A, KPNA4, MLEC, DDRGK1, BMP1, CD44, CLINT1, SPON1, VASN, TBC1D2B, HNRNPF, HAGH, SDHA, LIPA, GBF1, FBN2, GLB1, LRSAM1, TXNDC17, SCP2, RP2, FBXO22, LPAR1, UBQLN1, HNRNPDL, GORASP2, FTO, ANGPT1, MFAP4, OPTN, SUCLG2, SDC1, ARPC3, A2M, RPS12, MAP1LC3B2, DERA, LEP, TXNDC5, ADH5, NHERF2, PPIB, NT5C2, RPL24, PRRC2C, SIL1, ADI1, SCD, PTGIS, DCBLD2, ACOT7, DLD, RPS25, RCC2, CTPS1, POGLUT2, U2AF2, COL6A1, ADRM1, TTC1, DDX6, SRI, HARS1, SMS, CSK, NCS1, PCDH12, EIF3G, COPS3, CAPN2, TALDO1, GLS, PARVB, FHL1, COPZ2, YWHAH, CD55, HSPA1B, ABI1, LUC7L2, CCDC80, VIT, ARPIN-AP3S2, WDR12, UBE2M, SUGT1, IPO7, TJP1, PHB1, LAYN, PEPD, DDT, MGAT5, UBE2D2, RSPO3, NDNF, TAOK1, CCDC50, LDHA, EFEMP2, CLIC1, P3H4, CCN1, ANXA1, XXYLT1, DNAJC10, PTPN12, ABHD10, CTBS, VPS36, COL6A3, SERPINH1, PHGDH, UPF1, PDLIM1, DOCK7, HEXA, ERH, IL6, STX4, ADK, DAG1, STX8, RAB1B, BIN1, DNASE2, TRHDE, DCUN1D3, MGAT4B, TMED2, ANP32E, BCL2L2-PABPN1, PRKAA1, BLMH, PFKL, HSPA4, EIF6, COPA, CAST, HTRA1, MT-CO2, CD14, TES, CRKL, MASP1, ACTR3, COL6A2, OSTF1, A4GALT, SARNP, LYPLAL1, DCTN2, BGN, NAA20, DNAJB9, LRP10, SETD7, TBCB, GNG12, CHMP4A, SEC31A, ERC1, TPBG, HSPA9, RPS2, CTSS, PSMD4, IDH3A, HSPB7, GALNT16, PSMB7, RTCA, PDIA4, DFFA, SPAG9, FLNB, PODN, VPS4A, GSR, PPIA, BRK1, TNFRSF11B, FAM20B, SEMA5A, NME2, GOPC, ANK2, CFL2, FSTL1, TSG101, MCTS1, CLTA, PPP4C, CES2, BAG3, SCO1, ACAA2, TENM2, DUT, TAGLN, GLRX3, ADSS2, PA2G4, PDIA3, CTSB, STRAP, AP3S1, HIBCH, AGFG1, GYG1, RPL29, PROCR, AXL, LDLR, SUMF1, AHCY, MIEN1, CAT, FADD, TNXB, RTN3, UTRN, CPED1, SRXN1, IGF2R, SPART, ENDOD1, GSTK1, RPL26, CACYBP, PAFAH1B3, HS3ST3B1, NFASC, ATOX1, NISCH, RPS3, CLIC4, EEF1D, NUCLEOLIN, STAU1, PLCB3, PTBP1, PSME3, HMGA2, S100A8, WDR44, REEP5, HNRNPU, EIF4G1, ARL1, CNOT1, DST, PARK7, RNASET2, STAT2, PACSIN2, TYMP, ARHGAP17, ENO1, SEPTIN2, FAM114A2, IVL, RRM1, EPS15L1, PLEC, SPTBN1, GPS1, LOXL3, TSPAN9, MYH10, NCSTN, CLTCL1, TSPO, C1S, EDIL3, DECR1, VAT1, LONP1, SF3B3, EPS8, RALA, ATP5PO, SLIT2, MAGOHB, TPD52L2, TMED5, HUWE1, JAG1, HDHD2, MAN1C1, STX12, RPL7, FTH1, NHLRC3, HK1, NPTXR, HSPA13, PSAP, BSG, HYOU1, GLG1, VNN1, COL4A2, SNTB2, SERPINB2, RTCB, RASA1, ARPC4-TTLL3, PRKACA, EEF1G, QDPR, ENPP1, RPL31, OGFR, NES, DNAJB11, CGREF1, ANTXR2, UGDH, PSG1, DDX3X, TRNT1, TRIO, PRDX4, PRMT1, DLG1, ZNF207, CIRBP, CSDE1, TRIP10, POLR2H, CNRIP1, COMMD10, BPGM, MTHFD1, STXBP3, PTPRS, PSMB6, LNPK, ARSA, LAMA2, ADPGK, GALNT5, PSMD13, EIF4B, FLNA, IL13RA2, OCIAD1, RPL28, RPS24, USP7, NUCB1, PAPSS2, MBTPS1, LGALS3BP, CAPRIN1, QKI, CRLF1, ATP1B3, RECK, MMP19, MAP1S, SEC23IP, EXT1, XPNPEP1, SGTB, TAGLN2, ALB, PAK2, BST1, IMPDH2, SF3B1, BID, GDF15, DDX5, CTSZ, QPCT, EPB41L1, MXRA8, OLA1, PFKP, KITLG, FN3KRP, FST, CLCN7, CYB5R1, PPIL3, TIMP2, VPS13C, EFL1, MAN1A1, PROS1, ARHGEF1, MAT2B, DBN1, GSTT1, SH3BGRL3, IGSF10, NUDT19, MEMO1, PDIA6, GALNT10, RPLP2, ACOT1, PITPNB, SNX27, TGOLN2, CAPNS1, EIF1AY, CNPY2, FLII, PTPRG, RARRES2, CAVIN1, COL21A1, DDAH1, NDRG3, RAB11FIP5, PTGR2, CLEC11A, THOC3, IL4I1, DNAJC9, OLFML2A, LANCL1, CBFB, PPIE, LZIC, HSPE1, ATP1A1, EIF2S1, SRP14, HSPA5, AKR1C3, PITHD1, EIF5, UCHL1, SOD3, PPP1R14B, RPS7, DAP, CCT6A, CTSK, CTNNB1, DUSP23, PPP1R18, SERINC1, EIF3D, SNRPD3, HSPA2, PCDH18, PLOD3, DDX39B, DPP7, ARL2BP, LAMTOR3, ADAM10, SEC24C, DCLK1, BTD, AHCYL2, PDAP1, SND1, DLGAP4, CLTB, OMD, EIF3J, CHST3, PIN1, RPN2, ACIN1, SERPINB7, DGLUCY, PSMD9, SERBP1, ADSL, OXSR1, CLN5, MUCL1, EXOC7, PSG2, SLC2A6, C11orf68, DNAJB1, STIP1, GALM, PPA2, PPP2R2A, ALDOA, RBMS1, GCLC, ARFGAP1, ATL3, EXOSC7, RILPL1, RHOA, OXCT1, C2, KIF2A, FTL, GOLGA3, TUFM, RPS26, CDC42, IST1, SFPQ, LGALS1, FAF2, CHMP1A, HNRNPD, MMP1, SRP68, HNRNPA2B1, LTA4H, STMN2, ETFA, ALDH1L2, THY1, ACLY, HDDC2, ISYNA1, GNA13, ACO1, CKB, CALR, DSP, TMEM263, FAM20C, B3GAT3, PDLIM5, PALLD, TRAPPC3, IFI30, S100A10, PCDHGC3, CUL2, DBT, KIF13A, HADHB, P3H1, ARIH2, UACA, GPX3, FABP4, RPL19, IGFBP5, SNU13, FKBP14, ATP6V1H, LSM8, RPS21, SPARCL1, MPRIP, SEPTIN7, MYO6, VPS25, FBLN1, CHST11, CNPY3, TNS3, TBCD, CAMK1, NDUFS4, EIF4EBP2, INA, SERPINB1, CALD1, FGFR1, ALDH7A1, TPR, UBR4, API5, KANK2, BMPER, EEF1E1, OGDH, ILF2, FIS1, ASAH1, BLVRA, CLCC1, SRSF2, BTF3L4, HDGFL2, TPM1, NECTIN3, COPG1, TIMP1, FAM180A, SLC1A5, ATP6V0A1, MAN2B2, SRP72, KHSRP, DYNC1I2, MYL6, PCDHGA4, ERAP2, NAA10, GMPPB, FAHD1, NDUFAF2, EIF4E, UBE2S, DNMT1, SLC12A2, CRK, MOCS2, NAAA, HOMER3, RMDN3, VPS4B, VCP, OLFML3, ATP6V1A, MSRA, MAN2B1, NIBAN2, CNDP2, PNPO, PAM, QNG1, PPP1CC, COPS5, HDHD3, RAP2B, PDCD6IP, PAXX, DCBLD1, MIA3, FLOT2, STC2, RCN1, RANGAP1, NEO1, SCYL1, NAMPT, LFNG, COMMD9, MROH1, AHNAK, TLN1, RND3, CPA4, DCPS, RNH1, PRKAR2A, AIFM1, ATP5F1D, COMMD2, IDUA, USP24, DYNLL1, RBBP9, XRN2, SMOC1, KIF5B, FZD6, UAP1, CZIB, ETFB, CNOT12, CNPY4, CACHD1, TIMM50, ME1, ATP5F1B, YTHDF3, STUB1, GNPDA1, TYMS, ACSL3, EHD3, PSMA6, MMAB, ADISSP, SPTAN1, GON7, RPL30, RPS28, B4GALT4, LTBP1, TPP2, IMPA1, PGP, PGK1, CD276, USP5, NIT1, APPL1, BAG2, ADAM19, NTM, VPS35, SH3D19, NCK1, FKBP9, NPTN, MPI, SHMT2, LRPPRC, PGM3, SEC16A, UBXN1, SUPT5H, U2AF1, PSG9, H1-4, GLOD4, TBC1D5, WARS1, MMP2, GBA1, OPLAH, CAB39L, ANGPTL3, RPL13, RPL18, SEMA3A, DHCR7, EPHB4, PTGFRN, GUK1, RPS15A, CARS1, IGFBP6, STRN3, SCFD1, STMN1, ARL6IP5, CYRIB, CCT4, TOMM70, COX5A, NMT1, ACTA2, EIF3I, SSBP1, IGFBP3, CAPN5, HLA-A, DTNBP1, TSC22D2, SMPD1, NAPA, EXOC6B, DIAPH1, CST6, NIBAN1, EMILIN2, FIBIN, KCTD12, PPT1, HLA-B, GSTM2, ABHD14A-ACY1, LASP1, CSTF2, FHL2, SVIL, MAT2A, BAX, LSM2, EXOC8, DCUN1D1, TOR1AIP2, PRDX2, PSMB4, LGALS3, RAB2A, MMP8, PLAT, CLDN11, EPB41L2, STAT1, CALM1, GNG2, METAP2, CTSO, PTMS, COPS8, RRAGC, TGM2, TFPI, PRCP, IL1R1, AP1G1, FXR1, SLC25A5, POMGNT1, NID1, RPS14, ACTR10, ADD1, RPS4X, PABPC4, XPNPEP3, SBDS, PEA15, VPS29, NAPG, PFKM, CPOX, NTNG1, NUDT9, PSMA7, DNAJB4, H2BC12, CAB39, JAM3, SPR, ACTB, GNS, CD2AP, WIPI1, UBE2I, PPP2CB, PTPRA, ITPA, PLXDC2, NRAS, EEA1, FRZB, PFN2, PABPC1, KGD4, EML3, GSTP1, NPTX1, SNF8, PSMB1, APLP2, STX2, TACC1, PPP3CA, SMTN, CYFIP1, RAI14, RBBP7, CBX1, CLIP1, ARPC5L, CHST12, POSTN, H4C1, ADAM12, ITSN1, GOLGA2, UBE2H, PLIN4, POLR2E, ADAMTS2, FUCA2, ACTL6A, FHIP2A, MYG1, ARMC9, RPL10A, VDAC2, PLIN3, NTN1, PLXNA1, BCAP31, SNX2, GPNMB, OSBPL8, COL8A1, PSMC2, NPC1, B3GNT2, NAXE, MICALL1, ARFGEF2, PSMD1, LSM4, ACYP1, RCN3, PPA1, NPTX2, TCP1, BOC, DCTN1, CCT5, CORO1C, HNMT, MAGED2, CEMIP, RACK1, CDKN2A, SCG2, PLPP3, SQSTM1, ALDOC, WDR26, ATRN, IGFBP7, SOD1, ECM1, GLA, FAM3C, ACADVL, GMFB, FMOD, ACTN1, CDH2, THOP1, COTL1, IARS2, ANGPTL2, ANXA2, EIF3C, ILF3, SF3B2, NEDD8, C4A, RAB32, CDH13, RANBP3, AHSG, CTTN, VPS26A, ABHD14B, TXNL1, EHD2, SCRN3, CHMP6, LAMB2, HMOX1, SF1, RAB10, ENSA, RBMX, NOL3, KYAT3, EIF4A1, COX4I1, H6PD, SEC14L2, B4GAT1, MGAT2, COLEC12, IL6ST, SAE1, PLAU, SOD2, TMSB10, LGMN, TMED10, ATP6V1F, AGA, SERPINB6, RAB3GAP1, GIGYF2, EFHD2, HSPB6, ACOT13, LMCD1, JPT2, LSM12, DNAJB2, PLXNA3, NIT2, BAG5, PCSK5, LRRC59, TBCE, PSMD3, VPS18, EDF1, FAH, FYCO1, HS1BP3, ARF4, SLC2A1, ARMH3, COPS2, TNPO1, NECTIN2, ABCF1, ABHD11, GART, VBP1, RCC1, FXN, CD36, AOC3, ATP5IF1, CD109, RPL3, GINM1, EIF3F, AKR1B1, RAB6A, FABP5, PSMA4, CEP170, ANXA4, COL5A2, PCDHGB4, RIDA, NRP2, LACTB2, ACE, SYNCRIP, RPL12, PXK, IFT25, EXT2, EHD1, CRIP2, AASDHPPT, TMOD3, PFAS, CAPG, NUDCD3, OAT, SGCD, NENF, BORCS6, PPP3CB, CAV2, C1QTNF5, AP2M1, PRPSAP2, PFDN1, TMEM132A, PSIP1, PTGDS, H1-5, GDF11, HSDL2, EIF2S2, EOGT, PYGB, NUDT5, AP3D1, CDH6, WDR91, PHLDB1, RPSA, MYOF, ISLR, TMEM132B, MAN1B1, LRRC15, MTDH, HNRNPA1, ANP32B, PDCL3, NUCKS1, PSMB5, PEF1, SF3B4, TAF15, ITIH3, GSTO1, EXTL2, BKGD, ARHGAP18, ANTXR1, DCTN4, ECH1, DMKN, SH2D4A, DNAH8, VAPA, MYO5B, SNRPB2, PLOD1, HINT2, HSPH1, CD82, PPP1R12A, NHERF1, PCNA, FDPS, MMP11, TST, ACAN, AAK1, OTUB1, RFTN1, PRL, THBS4, TMBIM1, ACAT2, IAH1, GSTT2, EIF2S3, RPS23, SF3A3, PPIH, SNAP23, NDUFS6, NCAM1, IGFBP2, YBX3, TCEAL4, RBBP4, GSPT1, AIP, NAGA, MAMDC2, AP1M1, MINDY3, RPS6, RTRAF, RPS10, UBE2K, EIF5B, PREP, PITPNA, HNRNPA3, ABRAXAS2, MYO1B, PRNP, CARM1, STARD3NL, SUMO3, NEGR1, TRIOBP, VEGFA, RCN2, RBP1, PCDHGA10, ARIH1, DBI, EXOC1, SRC, PTPRK, EIF5A, FYN, UBB, CETN2, RBM8A, EFCAB14, ACP2, YWHAZ, HTRA3, TTR, RPS20, CHMP3, PCSK1N, RPL4, TXNDC12, GMPR2, KPNA3, REXO2, MAP1A, COPZ1, MCFD2, TUBA4A, ITGB3, SLC3A2, PON2, S100A13, BAG6, APP, ECI1, FMN2, RUVBL1, CMBL, CYBRD1, MAPK1, ENOSF1, TRAP1, IFNGR1, SLIT3, QSOX1, PRRX1, MTPN, ITGB5, PSMC4, RRAS2, PLTP, STK10, PUDP, COMMD1, DIABLO, ADD3, CHID1, PLA2R1, PSAT1, ATP6V1C1, GALC, TXNRD1, SCIN, HEBP1, XRCC6, VDAC1, DHRS7, CTSA, COL15A1, C11orf58, DKK3, MEGF8, LAMP1, SEPTIN3, AP1B1, CSTB, DCN, OGA, GET3, SGCE, LAMP2, TPM2, MINPP1, GLRX, RPL6, TMSB4X, SLC17A5, CTSD, MAPRE2, TBC1D9B, XRCC5, MXRA7, CPPED1, FN1, IQGAP1, DDOST, MRC2, GXYLT1, NUTF2, WASHC4, ARPC5, MTAP, USP9X, XPO1, HDLBP, GSN, EEF2, PTPA, PRRT3, TNS1, HMCN1, RAB14, ADAM9, PIK3IP1, DPYSL3, MAPK3, SRSF9, GLO1, APOL2, ANXA3, DCHS1, MANF, EEF1B2, ME2, CCT7, IDH2, RAB3GAP2, FH, NMI, CAP2, NSMAF, SERPINB8, PARP4, BLOC1S2, AAMDC, SNRPF, MCAM, RMDN1, SEPTIN9, CDV3, OSGEP, PTGES3, ERBIN, HMGN4, NTAN1, ARHGEF2, IMMT, CDC34, S100A4, DPYD, CDC37, NUDC, PTGR1, DPY30, GALNT2, TNC, CAND1, EXOC5, SNRPD2, DENR, C1QBP, EMD, HDAC2, UBE2L3, PRADC1, PFDN6, CCT3, HNRNPC, MOB1B, WDR1, NCKAP1, ATXN2, PTPN11, CCL2, MVP, CTSC, MARCKS, EIF2B1, LNPEP, TIPRL, PAIP1, LIN7C, RBM3, PCBP1, HSP90AA1, SIRPA, COL5A1, PSG11, EPHX1, ARHGEF7, LAMA4, TRIP6, PAFAH1B1, CREG1, SQOR, IDS, UAP1L1, RAB11B, LMNA, MAP2K1, ULBP2, ATP5F1A, PTK2, FNTB, LMAN1, LAMB1, PPIL1, ANXA5, STX7, ALDH9A1, CD9, DKK1, APOM, TPM3, CCDC43, NUCB2, SET, SAR1A, PCDHGB2, GAS6, CD47, PCDHGA12, STX3, LUZP1, SERPINI1, ATXN2L, GOLM1, TUBB2A, HEPH, HIBADH, STARD5, PDCD5, PFN1, AZGP1, PTPRU, HLA-C, ITIH5, MYO1D, ZYX, DENND10, EFTUD2, RPL8, CYCS, DOHH, GRPEL1, CNTN3, PNP, ATAD3B, PSME2, CTBP1, JAK1, BDH2, THBS3, ANP32A, PTPRF, RARS1, PUF60, SRA1, HDGF, SCARB2, PSMC1, STBD1, CSF1, UFM1, CFL1, LAMTOR4, COX6B1, ADM, HMGB1, YAP1, PI4K2A, GOLGA7, AKR7A2, B2M, PLIN2, CUL5, SPOCK1, MAP1B, TPP1, EIF2B3, VEGFC, PSMD14, CAVIN3, MCAT, SULF1, SERPINE1, RAB8B, SNRPD1, ZPR1, CBX3, CD59, TMEM43, NFS1, DTD1, CAPZA2, CAPN1, PPCS, PSMD8, PPP1CA, HAPLN3, BROX, ADAM15, PAFAH1B2, SUCLG1, PPP6R3, DNAJC8, PRPF19, GNPTG, PSMD12, ALAD, PSMA1, CPSF6, OLFML2B, LTBP3, RAB5C, MAN1A2, TP53I3, BDNF, PLCB4, EXOC4, TUBA1C, GOT2, APOB, SUMO1, PSMC6, CSE1L, MOXD1, DHX15, EIF2B2, DYNC1H1, HSPB1, HMGB2, MYL6B, HADHA, TIMM9, CHI3L2, NPEPPS, RDX, G6PD, EIF3E, PPM1G, PRMT5, NASP, GLIPR2, APRT, GNPDA2, SEC24D, NQO2, LDHB, GOT1, UCHL3, FNDC1, NAGK, SLC25A3, ITGB1, ARF1, SCARB1, BICD2, PPM1F, EGFR, B4GALT5, TIMM10, TSKU, HGF, BLOC1S5, NRP1, ERP29, MICA, SYPL1, NRBP1, SEC62, G3BP2, EFNB1, LPIN1, IDH1, ARMC10, CUL4B, GAA, ELN, ARMCX3, COL14A1, ECHS1, AEBP1, RNASE4, UBA2, DNM1L, INHBB, ATP5PB, CCDC9, NPLOC4, LMOD1, MIX23, HNRNPAB, MPZL1, QARS1, HPRT1, CFD, PCK2, HSP90B1, NIF3L1, PHYHD1, SCPEP1, RPL27A, ARL3, HNRNPM, MTSS2, CPM, IGDCC4, SLC9A1, MAN2A1, COL18A1, AK2, CLNS1A, XPOT, PPP3R1, NUFIP2, TARDBP, DSTN, PDXDC1, JUP, TMOD2, CTSF, ARPP19, SYNC, FASN, ABCA1, AP2A2, TBCC, ELOC, PLOD2, NFU1, S100A11, GBP1, DDB2, SBSN, ACTN4, TRIM28, EIF4A2, SPECC1L, CRAT, CLSTN1, LOXL2, CLMP, PVR, EIF4H, AOX1, SNX1, C3, MIF4GD, RAB35, MAPK14, LUM, LRIG3, SLC44A1, STOM, PRDX1, CTNND1, S100A16, SNRPN, CHST14, AKR1C1, FUBP1, WDFY1, TXNDC9, ASS1, GARS1, ERO1A, SRSF1, SFRP1, ALDH2, AMDHD2, PGLS, LTBP2, BLVRB, SLC16A3, PFDN2, WNK1, SELENOM, PFN3, IMPACT, SRP9, UBLCP1, NEXN, RRM2B, AKT1, DUSP3, UBA5, MDH2, HNRNPK, MCM3, BCL2L13, ATF6B, RRBP1, COL1A1, CARS2, HBS1L, POFUT4, LPXN, NRDC, CTSH, LBR, TPI1, ANPEP, ACYP2, SERPING1, STIM1, ROCK2, ATP6AP1, PIN4, PTP4A1, ATP2B1, SNRNP200, PSMB2, SEC11A, NXN, PLBD2, DDAH2, AIDA, PDCD6, MXRA5, PSMC3, UFC1, UBE2R2, SDK2, AHSA1, ERGIC1, NEDD4, ACP5, PDLIM7, RPL17, IL7R, GGH, PDGFD, FLOT1, NT5E, LYPLA2, GIPC1, ENO2, MST1, DSG1, ERP44, SORD, AARS1, SEMA7A, GOLM2, KARS1, CORO1B, AP1S1, PLSCR3, EEF1A1, CBR1, RAB13, GASK1B, PGM2L1, PSMA3, PLD3, FKBP1A, LTBP4, TFG, THUMPD1, PCDHGA11, HERC4, CP, DBNL, AGRN, AK3, GRN, FRAS1, SMPDL3A, JMJD8, MYO1E, UBQLN2, SRPX, PLPP1, VIM, TKFC, SYNE2, EIF4G2, LSM3, PGM2, SNX12, PSMA2, TNPO2, PDCD10, LAMTOR1, SLK, CDK5RAP3, RO60, YBX1, SERPINF1, GLUL, VAT1L, FNTA, ECE1, LSM6, RPS16, STAM2, CD248, ITGA2, TOM1, GOLIM4, PGM1, NR3C1, BPNT1, PGRMC2, HNRNPH1, ELAVL1, EPDR1, AP2S1, ATP6AP2, SYNPO2, SLC39A6, NEK7, H3-3A, RPL22, USO1, MESD, ANXA7, SCRN1, PCYT2, RPL15, GALNT15, FUS, S100A6, LARP1, PRKAR1A, PGK2, PURA, ALYREF, HIP1, EHBP1, PICALM, SSB, NANS, CDON, TOR1A, MDH1, CYB5R3, TMED9, COX6C, TNFRSF10B, AHNAK2, TPT1, STAM, RPL7A, OAF, PDGFC, HSBP1, ANXA11, QPRT, STOML2, CCDC25, UBE2G1, VPS37A, ASDURF, RAD23B, COPS6, GRHPR, GGA1, GLTP, NUDT2, ATP6V1D, TUBB6, SRSF4, TM9SF2, DTYMK, SELENBP1, BASP1, PPFIA1, ST3GAL1, PARP1, EMILIN1, CA12, CERT1, CSPG4, DCD, FUCA1, AKR1C2, AFG3L2, DDX1, ATP5PF, SERPINE2, UBA6, SEZ6L2, SGTA, PRSS23, ACO2, RBPMS, MMP12, SUSD5, CRYL1, COPE, CNN1, NDE1, RPS10-NUDT3, NIPSNAP3A, CPZ, NUDT21, DIAPH2, ANKMY2, SUCLA2, F3, MDFIC, NSF, SNRNP70, RPS18, VPS37B, CCN5, AKAP12, XG, PBXIP1, ADA, SWAP70, MME, LETM1, APMAP, PRDX5, METRNL, EHBP1L1, F10, TMEM47, VAC14, CAPZA1, LOC102724023, MYL12B, KPNB1, RAB1A, SEC13, AP2A1, CRYAB, EFEMP1, ITM2B, PITRM1, MRGPRF, HEG1, BABAM1, WBP2, PSMD11, ANO6, QSOX2, SDHB, CD63, NLN, ESD, ABI3BP, TWF2, SCAMP3, CTHRC1, COLGALT1, CAPZB, LAMC1, HMGCS1, MYDGF, LOX, UFD1, ADAMTS1, GPX1, BZW1, CNN2, TLN2, TXLNA, NEU1, CPQ, LAMTOR5, MPST, UQCRC1, LRRFIP2, TIMM44, SRPX2, TUBB, PDLIM2, UBAP2L, PCOLCE2, GDI2, SLC38A10, POFUT1, PDLIM4, FHOD1, APPL2, CHMP1B, FBLN2, ATP6V1B2, TTYH3, CYB5B, GAPDH, UXS1, TBCA, FAM120A, MVK, FLRT2, PODXL, SCUBE3, PLS3, MVD, MET, SLC12A4, RPL38, VTA1, PPIF, FAM114A1, SEC23A, TARS1, SNX9, TMED4, PTRHD1, NAXD, PTPN23, WASHC3, TIMP3, ISG15, BPHL, PCBP2, PSPC1, EWSR1, LRPAP1, FAM50A, SRGAP2, FLNC, ARFGAP3, ARFIP1, DUS4L-BCAP29, CD99, RAP1B, RAP1GDS1, RPL21, SEPTIN11, PSMD2, FBN1, KREMEN1, GLUD1, NID2, EPS8L2, CRYZ, NDST1, NSFL1C, ACAT1, CNN3, ST13, SEPTIN8, FARP1, PSMB3, NLGN2, IDE, MAPK9, SH3KBP1, GAS1, RAB21, PCBD1, PTER, LOXL1, DLAT, THBS1, EPN3, NQO1, TMPO, GPC1, NFKB1, CASP3, ANKRD13A, STXBP1, DPP4, SSC5D, HINT1, ALPL, ITGA1, UROD, PSMC5, SH3GLB2, PTK7, TOR1B, PXDN, POR, RUFY1, NSDHL, KTN1, EIF3M, SPG21, DVL2, F5, TGFBR2, PRKAG1, PLXND1, RNF13, GGCT, CALCOCO1, SVEP1, ACTR1A, CNTN1, PDGFRL, PLA2G15, FARSA, ELOB, B3GNT9, MCM6, XYLT1, MMUT, NEFL, HPCAL1, ACAA1, CD46, CALU, ECHDC1, CLEC3B, PSMA5, PDXK, ACACA, CS, ACSL4, KHDRBS1, P4HA1, GSDME, C1RL, WFS1, RPL14, LAMA5, ARF6, CARHSP1, TNFRSF21, P4HA2, CIAO2B, NAP1L4, PXN, TMEM119, FAF1, IKBKG, PRDX3, GPC6, CD81, SNRPA, ASL, SPP1, HSPA8, DHCR24, VAMP7, EPS15, EML2, SPARC, YWHAG, GNAI2, CPNE3, PGD, EIF3L, MMP3, CAD, PPP1R12C, DAB2, NDUFV2, G3BP1, PCNP, PPARD, SORBS3, RPS11, RHOG, ITGA4, CNP, C1R, EXOC3, GSTM3, CYGB, GSS, SLC39A10, HCFC1, RAB9A, SRM, ATIC, TCP11L1, HADH, NT5C, CSRP2, DNAJA2, FAM234A, MGLL, ASPH, RELA, GBE1, PBDC1, IGF2BP2, DYNC1LI2, GRB2, PLXNB2, IDI1, COL1A2, JPT1, ALDH18A1, RPL36A, OSBPL9, RRAGB, APOE, BOLA2B, ISOC1, CTSL, COL12A1, BCAR1, CDH11, YKT6, PRUNE2, CCT8, SUMF2, OLFML1, SAFB, RPS13, EPB41L3, HSPBP1, POGLUT3, FKBP10, SNCA, RPS3A, NONO, ITGA11, TUBB4B, CSRP1, COL16A1, GALNT6, PPFIBP1, MCRIP1, PRPS1, GUSB, RPS9, AP3M1, CALB2, CMPK1, GJA1, LMAN2, BANF1, DPYSL2, ANXA6, SH3GL1, MGAT1, MARCKSL1, COMMD5, EPRS1, HSD17B12, ADGRL2, SELENOF, OPA1, TOLLIP, PAWR, FAHD2A, ATXN10, PPP1R7, CCDC93, RPL23A, MMP14, PSMD5, VCL, ETHE1, P4HB, S100A9, EIF3A, PPME1, LMO7, NAP1L1, AP2B1, ARHGDIA, ACSS2, MYO1C, CIAO1, RPL35A, CRELD2, VTI1B, PGRMC1, PAMR1, MICAL1, FAM20A, PTPRM, PTS, FABP3, SELENOP, CUTA, APEX1, CAMK2D, RNPEP, SNX5, GABARAPL2, AK5, CBR3, SARS1, FHL3, FBLN7, STC1, FKBP7, GREM1, ATP6V1G1, NAGLU, PPP2R5D, CPE, CEMIP2, TXNRD2, PLCD1, IFITM3, LRP1, DPCD, MYLK, EIF2A, LAMTOR2, SH3BGRL, CCDC124, HMBS, FAP, CRABP2, WASHC2A, DLST, AMPD2, ATP6V1E1, ARCN1, MFGE8, NAA50, AGT, ADAMTS5, HSPG2, APOD, PRKG1, CPXM2, PPL, TSLIG1, LSS, NPC2, YWHAE, COX5B, SF3A1, PEBP1, LSAMP, EZR, NEFM, PPP5C, TPM4, HMGCL
Column: ao4c05852_si_001.xlsx-CM_fraction_DIA-Supplemenraty_Data_1

Paper: PMC11425921 (part 1 of 2)
